Paper: PMC8873613
Source: Rummagene, which extracts columns of genes from supplementary tables. Genes are given as human symbols even where the study used another organism, and not in the table's order.

Column: mmc2.xls-GEF-blue_clover-Motif
Caption: modules and 21 gene modules were observed in MEF (Figures 1B and S2–S5 and **Table S6**)  Table S6. Functional gene categories enriched for the turquoise module of weighted correlation network analysis in GEF and MEF after three treatments, related to Figure 1
Genes (224): ALX3, ATF4, ATF7, BARHL2, BARX1, BATF3, BHLHE40, BHLHE41, BSX, CDX1, CDX2, CEBPB, CEBPD, CEBPE, CENPB, CREB1, CREB3, CUX1, CUX2, DBP, DLX6, DMRT3, DUX4, DUXA, E2F1, E2F4, E2F6, E2F8, EGR1, EGR2, EGR3, ELF5, ELK1, ELK3, ELK4, EMX1, EMX2, EN1, EN2, ERF, ERG, ESX1, ETS1, ETV1, ETV2, ETV3, ETV4, ETV5, ETV6, EVX1, EVX2, FEV, FLI1, FOXA1, FOXB1, FOXC1, FOXC2, FOXD1, FOXD2, FOXF2, FOXG1, FOXH1, FOXI1, FOXK1, FOXK2, FOXL1, FOXO3, FOXO4, FOXO6, FOXP1, FOXP2, FOXP3, GATA3, GATA5, GBX1, GBX2, GMEB2, GSC, GSC2, GSX1, GSX2, HESX1, HIF1A, HINFP, HLF, HLTF, HMBOX1, HNF1A, HNF1B, HOXA10, HOXA13, HOXA2, HOXA5, HOXB13, HOXB2, HOXB3, HOXC10, HOXC11, HOXC12, HOXC13, HOXD11, HOXD12, HOXD13, HSF1, HSF2, HSF4, IRF1, IRF2, IRF4, IRF5, IRF7, ISL2, ISX, JUN, KLF13, KLF14, KLF16, KLF5, KLF9, LBX1, LBX2, LHX2, LHX6, LHX9, LIN54, LMX1A, LMX1B, MEF2A, MEF2B, MEF2C, MEF2D, MEOX1, MEOX2, MITF, MIXL1, MLX, MLXIPL, MNX1, MSX1, MSX2, MZF1, NFIL3, NFYA, NFYB, NKX6-1, NKX6-2, NOTO, NRF1, ONECUT1, ONECUT2, ONECUT3, OTX1, OTX2, PAX1, PAX3, PAX4, PAX5, PAX7, PAX9, PBX1, PDX1, PHOX2A, PITX3, PLAG1, POU1F1, POU2F1, POU2F2, POU3F1, POU3F2, POU3F3, POU3F4, POU4F1, POU4F3, POU5F1, POU5F1B, POU6F1, POU6F2, PROP1, PRRX1, RAX, RAX2, REL, RELA, RELB, RFX2, RFX3, RFX4, RFX5, RHOXF1, RREB1, SHOX, SOX15, SOX9, SP1, SP2, SP3, SP4, SP8, SPIB, SPIC, SRY, TBP, TBX19, TBXT, TEF, TFDP1, TFE3, TFEB, TFEC, UNCX, USF1, USF2, VAX1, VAX2, VENTX, VSX1, VSX2, YY1, YY2, ZBED1, ZBTB33, ZBTB7A, ZBTB7B, ZNF384

Column: mmc2.xls-GEF-lightcyan_clover-Motif
Genes (171): ALX3, ATF4, ATF7, BARHL2, BARX1, BATF3, BSX, CDX1, CDX2, CEBPB, CEBPD, CEBPE, CREB1, DBP, DLX6, DUX4, DUXA, E2F3, E2F4, E2F6, EGR1, EHF, ELF1, ELF3, ELF5, ELK1, ELK3, ELK4, EMX1, EN1, EN2, ERF, ERG, ESX1, ETS1, ETV1, ETV2, ETV3, ETV4, ETV5, ETV6, EVX1, EVX2, FEV, FLI1, FOS, FOXA1, FOXB1, FOXC1, FOXC2, FOXD1, FOXD2, FOXF2, FOXG1, FOXH1, FOXI1, FOXK1, FOXK2, FOXL1, FOXO3, FOXO4, FOXO6, FOXP1, FOXP2, FOXP3, GATA2, GATA3, GATA5, GBX2, GCM2, GMEB2, GSC2, GSX1, GSX2, HESX1, HINFP, HLF, HLTF, HNF1A, HOXA10, HOXA13, HOXA2, HOXA5, HOXB13, HOXB2, HOXB3, HOXC10, HOXC11, HOXD11, HOXD13, HSF2, IRF1, IRF5, ISL2, JUN, KLF14, KLF16, KLF5, LBX1, LBX2, LHX2, LHX9, LIN54, LMX1A, LMX1B, MAX, MEF2A, MEF2B, MEF2C, MEF2D, MEOX1, MEOX2, MIXL1, MNX1, MSX1, MSX2, MZF1, NFIL3, NFYA, NFYB, NKX6-1, NKX6-2, NOTO, NRF1, ONECUT2, OTX1, PAX4, PHOX2A, POU1F1, POU2F1, POU3F1, POU3F2, POU3F3, POU3F4, POU4F1, POU4F3, POU5F1B, POU6F1, POU6F2, PROP1, PRRX1, RAX, RAX2, RORC, SHOX, SOX15, SOX8, SOX9, SP1, SP2, SP4, SP8, SPIC, SRF, SRY, STAT1, TBP, TEF, TFDP1, UNCX, USF2, VAX1, VAX2, VSX1, VSX2, YY1, YY2, ZBTB33, ZBTB7A, ZNF263, ZNF384

Column: mmc2.xls-MEF-pink_clover-Motif
Genes (143): ALX3, ASCL1, ATF4, ATF7, BARHL2, BATF3, BHLHE40, BHLHE41, CDX1, CEBPA, CEBPB, CEBPD, CEBPE, CEBPG, CREB1, CREB3, CTCF, DBP, DLX6, E2F1, E2F4, E2F6, EGR1, EGR2, EGR3, EHF, ELF1, ELF3, ELF4, ELF5, ELK1, ELK3, ELK4, EMX1, ERF, ERG, ESX1, ETS1, ETV1, ETV2, ETV3, ETV4, ETV5, ETV6, FEV, FLI1, FOXD2, FOXF2, FOXG1, FOXI1, FOXK1, FOXK2, FOXL1, FOXO4, FOXO6, GMEB2, GSX1, GSX2, HIF1A, HINFP, HLF, HNF1A, HNF1B, HOXA10, HOXA13, HOXB2, HOXB3, HOXC10, HOXC11, HOXC12, HOXD11, HOXD12, IRF1, ISL2, JUN, KLF13, KLF14, KLF16, KLF5, LIN54, LMX1A, LMX1B, MEF2A, MEF2C, MIXL1, MLX, MLXIPL, MNX1, MZF1, NFIL3, NFYA, NFYB, NHLH1, NKX6-1, NKX6-2, NRF1, ONECUT1, ONECUT2, PAX3, PAX4, POU6F1, PRRX1, RAX, RAX2, RBPJ, RELA, RFX2, RFX3, RFX4, RFX5, SHOX, SOX15, SP2, SP3, SP4, SP8, SPDEF, SPIB, SPIC, SRY, TBP, TEF, TFAP2A, TFAP2B, TFAP2C, TFCP2, TFDP1, TFE3, TFEB, UNCX, USF1, USF2, VAX1, VAX2, VSX1, XBP1, YY1, YY2, ZBTB33, ZBTB7A, ZNF24, ZNF263, ZNF384

Column: mmc2.xls-MEF-turquoise_clover-Motif
Genes (162): ALX3, ASCL1, ATF7, BATF3, BHLHE40, BHLHE41, CDX1, CEBPB, CEBPD, CEBPE, CEBPG, CREB1, CREB3, CTCFL, DBP, E2F1, E2F4, E2F6, E2F7, E2F8, EHF, ELF1, ELF3, ELF4, ELK1, ELK3, EN1, ERF, ERG, ESX1, ETS1, ETV1, ETV2, ETV3, ETV4, ETV5, ETV6, FEV, FLI1, FOXA1, FOXB1, FOXC1, FOXC2, FOXD1, FOXD2, FOXF2, FOXG1, FOXI1, FOXK1, FOXK2, FOXL1, FOXO3, FOXO4, FOXO6, FOXP1, FOXP2, FOXP3, GMEB2, GRHL1, GRHL2, GSX1, GSX2, HESX1, HLF, HNF1A, HOXA10, HOXA13, HOXB13, HOXC10, HOXC12, HOXD11, HOXD12, HOXD13, HSF2, HSF4, IRF1, IRF2, IRF7, ISX, JUN, KLF13, KLF14, LBX1, LBX2, LHX9, LIN54, LMX1A, LMX1B, MEF2A, MEF2B, MEF2C, MEF2D, MITF, MIXL1, MLX, MLXIPL, MNX1, MSX2, MYBL1, NFATC1, NFATC3, NFIL3, NFYA, NFYB, NHLH1, NKX6-2, NOTO, NR2C2, ONECUT3, PAX3, PAX7, PBX2, PBX3, PHOX2A, POU1F1, POU2F1, POU3F1, POU3F2, POU3F3, POU3F4, POU4F1, POU4F2, POU4F3, POU5F1B, POU6F1, PROP1, PRRX1, RAX, RAX2, REL, RELA, RFX2, RFX3, RFX4, RFX5, RXRB, RXRG, SHOX, SOX15, SP4, SPDEF, SPIC, SRY, STAT1, STAT3, TBP, TEF, TFAP2A, TFCP2, TFDP1, TFE3, TFEB, TFEC, UNCX, USF1, USF2, VAX1, XBP1, YY2, ZBED1, ZBTB33, ZNF143
